Gene lists read by software from the paper's tables and supplementary files (Rummagene). Names were converted to human gene symbols, whatever the organism studied; row order is not kept.

Genes (10): MAPK1, RASL11A, BCL6, PLEK, NFKBIA, EGR2, CD79A, CD4, OAS3, TRIB3
Column: or-40-06-3155.nxml--Gene
Caption: contained 908 nodes and 5,053 related pairs. The relationships among the nodes are closed. **Table I**  The top 10 highest degree nodes obtained from the PPI networkMAPK1CD4OAS3CD79ANFKBIABCL6EGR2PLEKTRIB3RASL11A

Paper: PMC6196601
